Source: Rummagene, which extracts columns of genes from supplementary tables. Genes are given as human symbols even where the study used another organism, and not in the table's order.

Genes (116): ABRAXAS1, ACOT13, ADGRL3, AGPAT5, ANKS1B, APLP1, BRI3, BTG1, C11orf96, C15orf61, CADM2, CAMK2N1, CDH2, CEBPZOS, CHCHD10, CHCHD2, CLDN11, CMTM5, CNP, COX7A2L, CSNK2A2, CSRP2, CSTF3, CXADR, DHCR24, DHCR7, DYM, EBPL, EEF1A2, FABP7, FADS1, FBXO32, FSCN1, GAP43, GPR17, HOXA4, HSPA8, IDH1, ISOC2, KANK1, KHDRBS3, LDLR, LEFTY2, LRCH3, LRRTM3, LSAMP, LYRM4, MAG, MAGI2, MAOB, MAP3K13, MBP, MLLT11, MMP16, MPC1, MRPS6, MT-ND2, MT-ND3, MZT2A, NAV2, NDUFS6, NFASC, NOVA1, NR1H2, NR2F2, NXPH1, OLIG1, OLIG2, PARK7, PCDH9, PDCD4, PDZD11, PEG3, PHPT1, PLEKHO1, PLP1, POLE4, PSMB5, PTN, RAB33A, RAB3IP, REC8, RHBDL3, RPL12, RUFY3, S100A6, S100B, SAT1, SCRG1, SETD5, SIRT2, SLC12A2, SLC25A1, SLC25A4, SLC44A1, SNX3, SOX10, SPAG16, SPARCL1, SPOCK1, STUB1, TCEAL7, TF, TIMM10, TIMM9, TMEFF2, TNS3, TRIM9, TSC22D4, TUBB4A, UBE2V2, UBLCP1, UGT8, VCAN, ZFP14, ZNF706
Column: 41467_2025_67725_MOESM7_ESM.xlsx-Suppl_Data_5_-_DEGs-pMN

Genes (595): ACKR3, ACTG2, ACTL8, ADRB1, AFMID, AGO1, AKNA, ALB, AMHR2, ANGPTL8, ANLN, AP1M2, APELA, APOBEC3B, APOBEC3D, APOC1, ARHGAP11A, ARHGAP11B, ARID3A, ARL4D, ARRDC2, ARRDC3, ASF1B, ASPM, ATAD2, AURKA, AURKB, BARX1, BAZ1A, BAZ2A, BCAT1, BCL3, BCOR, BIRC5, BLM, BMF, BOD1, BTF3, BTG1, BTG3, BTK, BUB1, BUB1B, C12orf75, C18orf54, C2CD4B, CALCR, CAPG, CAPZB, CAV2, CBL, CCDC150, CCDC163, CCDC77, CCNA2, CCNB1, CCNB1IP1, CCNB2, CCNE1, CCNJL, CD14, CD34, CD46, CD7, CD93, CDC14A, CDC20, CDC25C, CDC34, CDC42BPG, CDCA2, CDCA3, CDCA5, CDCA7, CDCA7L, CDCA8, CDCP1, CDK1, CDK2, CDKN3, CDT1, CDX1, CDX4, CDYL, CECR2, CENPA, CENPE, CENPF, CENPH, CENPL, CENPM, CENPU, CENPV, CEP55, CHAC1, CHAF1A, CHEK1, CHEK2, CIP2A, CIZ1, CKAP2, CKAP2L, CKS1B, CKS2, CLEC14A, CLIC4, CNFN, CNGA3, CNKSR3, CNN1, COA4, COMT, COTL1, CPOX, CRABP2, CRIM1, CRTC2, CTCFL, CTSV, DAXX, DBF4, DBP, DDI2, DDIAS, DDIT4, DEPDC1, DEPDC1B, DGKH, DHCR24, DIAPH3, DIPK2B, DLGAP5, DLL4, DNAJB1, DNMBP, DPP4, DPPA2, DR1, DSC2, DSG2, DTL, E2F2, E2F3, ECHDC3, ECT2, EFNA1, EFNA4, EFNB1, EIF4EBP1, ELF4, EMC9, ENO3, ENTREP3, EPHB3, EPOP, ESPL1, EVA1A, EXTL2, F2R, F2RL1, FAM110D, FAM117A, FAM50B, FANCB, FANCD2, FANCI, FDFT1, FDPS, FGD5, FGF16, FGFR1, FGFR4, FGR, FKBP5, FLT4, FOXF1, FOXF2, FOXM1, FOXN4, FOXP4, FRAT2, FRZB, FZD2, G0S2, GADD45G, GATA2, GATA5, GBP2, GCM1, GDF3, GIMAP8, GINS1, GINS4, GJC1, GNG5, GPR20, GPR50, GPR63, GPRC5A, GPT2, GRHPR, GTSE1, H1-0, H1-10, H1-2, H1-3, H1-4, H1-6, H2AZ1, H2BC14, H2BC18, H2BC21, H2BC3, H2BC5, H3C3, H3C4, H4C12, HAND1, HASPIN, HAUS5, HDGF, HDGFL2, HDIP1, HES2, HES3, HES4, HHIP, HJURP, HKDC1, HLX, HMGA1, HMGA2, HMGB2, HMMR, HOXA10, HOXA11, HOXA13, HOXB1, HOXD10, HOXD9, HPSE2, HSD17B7, HSPA1A, HSPA1B, HSPA6, IER5L, IGF2BP1, IGF2BP2, IGFN1, IKZF1, ILDR2, IMPA2, INAVA, INCENP, ING1, IQGAP3, IRF2BPL, ITGA5, ITGAE, JAG1, KCTD3, KHDC4, KIF11, KIF14, KIF15, KIF18A, KIF18B, KIF20B, KIF22, KIF23, KIF2C, KIF4A, KIFC1, KLF14, KLHL5, KLRD1, KLRF2, KNL1, KPNA2, KRT16, KRT18, KYAT3, LCN9, LCOR, LIN28A, LIN28B, LITAF, LIX1L, LMO4, LRRC41, LRRC42, LRRC61, LRRN4, LSM4, LTBP4, LXN, LYN, LZTS2, MAD2L1, MAD2L2, MAP3K15, MAP3K20, MAPKAPK2, MASTL, MAT2B, MAZ, MBOAT1, MCM10, MCM2, MCUB, MECOM, MED25, MED28, MEIS3, MELK, METTL22, MGME1, MICB, MID1IP1, MIS18BP1, MKI67, MME, MND1, MOB3B, MPST, MRC1, MRPL19, MRPL34, MTLN, MYBL2, MYCL, MYH11, MYL9, MYLK, MYOCD, MYRF, NAA38, NAPRT, NCAPD2, NCAPG, NCAPG2, NCAPH, NCCRP1, NDE1, NEIL3, NEK2, NEK7, NEMP1, NET1, NEUROD1, NFKBIE, NHLH1, NHLH2, NKX2-3, NKX2-5, NLRP12, NLRP3, NME4, NOS3, NPAS1, NPC1L1, NPNT, NPW, NR1D1, NR2F6, NR5A2, NUCKS1, NUF2, NUP62CL, NUSAP1, NXN, OAZ1, OPN4, OR2B2, OR51B5, OR52B6, OR52N4, OR7D2, ORAI1, ORC1, ORC6, PAK4, PARPBP, PAX8, PBK, PCDH18, PCGF2, PCK2, PCLAF, PCSK9, PCTP, PDE1A, PECAM1, PELI2, PEX14, PGM5, PHC2, PHF13, PHF21B, PHF23, PHGDH, PIF1, PIK3CG, PIM3, PIMREG, PITX1, PKN3, PLA2G2A, PLAC8, PLAG1, PLCXD1, PLEKHA8, PLIN2, PLK1, PLK4, PLPP2, PMEL, PNP, POC1A, PODXL, POLQ, POLR2J2, POPDC1, POPDC3, POU5F1, PPP1R17, PRC1, PRDM6, PRKCG, PRP4K, PRR11, PRTG, PTGS1, PTTG1, RAC2, RACGAP1, RAD51AP1, RANBP1, RARA, RASSF8, RBM15, RBPMS, RBPMS2, RCSD1, RDM1, REEP3, RGS13, RGS5, RHBG, RMI2, RNF212, RNPEP, RP9, RPS6KA1, RRAD, RRM2, RSRC2, RTKN2, RUMY1, RUMY2, RUMY3, RUMY4, RWDD2B, S1PR5, SALL4, SARNP, SCN4A, SEPHS1, SEPSECS, SERTAD2, SET, SGO1, SGO2, SHCBP1, SHE, SHISA3, SHKBP1, SHMT2, SHOX2, SINHCAF, SIX2, SKA1, SKA3, SLC16A5, SLC18A1, SLC19A2, SLC1A5, SLC25A24, SLC26A7, SLC2A14, SLC2A4, SLC38A5, SLC39A1, SLC43A1, SLC45A3, SLC5A5, SLC7A3, SLC7A5, SMAD7, SMAGP, SMIM43, SMTN, SNRPA, SNRPB, SOX18, SP1, SP5, SP8, SPAG5, SPC24, SPIB, SPINDOC, SPSB1, SRGAP2B, SRRM1, SRSF11, SRSF4, SSU72, SSX2IP, ST6GALNAC6, STIL, STK26, SUSD3, SYDE2, SYNPR, TACC3, TACR1, TAF1L, TAL1, TBX1, TBX5, TCF3, TEAD2, TEAD3, TFAP4, TGIF1, TGIF2, THAP11, THOC3, TICRR, TIFA, TIMELESS, TINAGL1, TK1, TMEM37, TMPO, TNFRSF11A, TNFRSF8, TNMD, TOP2A, TPH2, TPX2, TRIM11, TRIM59, TRIM71, TRIP10, TROAP, TTK, TTLL10, TUBA1C, TXNIP, TXNRD2, UBE2C, UBE2S, UBE2T, UBOX5, USP21, USP28, USP39, USP44, VAMP4, VIT, VXN, WDFY1, WDR62, WEE1, WNT5A, WT1, WWC2, XKR5, XPOT, YARS1, YPEL2, YY1, ZBED6, ZBTB7B, ZFP36L1, ZGRF1, ZNF217, ZNF366, ZNF467, ZNF516, ZNF580, ZNF90, ZYG11A
Column: 41467_2025_67725_MOESM8_ESM.xlsx-SMA-CTRL_upregulated-Unnamed_6

Genes (348): ABCA5, ABCD2, ABLIM3, ACSL6, ADAM23, ADAMTS2, ADAMTS3, ADCY1, ADGRB3, AGAP9, AHNAK2, AJM1, AK5, AKR1C2, ALDH5A1, AMH, ANAPC15, ANKRD24, ANKRD36B, ANKRD44, APBB3, APC2, ARB2A, ARHGAP15, ARTN, ATP9A, B3GALT2, BBS9, BCO2, BEX5, BLCAP, BRINP3, BTBD18, BTBD8, BTNL9, C10orf90, C11orf87, C20orf204, C2orf15, C2orf80, CABYR, CACNA1B, CACNA1D, CADM2, CALB1, CALY, CAMK2B, CAPS2, CARMIL1, CCDC149, CCDC177, CCDC7, CCDC78, CCDC85A, CDH18, CDH20, CDH8, CDH9, CDKL2, CDKL4, CDS1, CELF4, CEP170B, CFAP410, CFAP96, CFTR, CGREF1, CLXN, CNMD, CNR1, COPG2, CPB2, CPNE7, CREG2, CYFIP2, DAO, DDX25, DEGS2, DLGAP2, DNAJB2, DPP6, DSCAM, DZIP3, EDA2R, EDNRB, EHHADH, EPHA10, EPHA5, EPHA6, EPN2, FAAH2, FAM13C, FAM161B, FAM81B, FAM86B2, FARP2, FBXL17, FGF11, FGL2, FICD, FLRT3, FSD2, FSTL5, GABBR2, GABRA3, GABRB1, GALNT15, GALNT18, GARIN1A, GAS2L2, GFM1, GJD2, GLIPR1L1, GLIPR1L2, GNAL, GNG7, GNRH2, GPC5, GPLD1, GPR139, GPR151, GPR85, GPRIN3, GRIA1, GRIA2, GRIA4, GRID2, GRIN1, GRM4, HACD4, HAS3, HEPHL1, HSPA4L, HSPA8, HTR5A, HTR7, IL18, IL1RAPL1, INPP5D, IQCJ, IRF5, JAKMIP1, JAKMIP3, KCNIP1, KCNK10, KCNK9, KCNS2, KDM1B, KHK, KIAA0319, KIAA0825, KIFAP3, KIFC2, KLHL1, KLHL10, LDHD, LMOD2, LRATD2, LRFN5, LRP1B, LRRC23, LRRC3B, LRRC71, LRRTM2, LRRTM4, MAGEE1, MAL, MAMDC4, MAOA, MAP3K13, MAPT, MATCAP1, MC4R, MCF2, MEGF9, MINAR1, MNS1, MT3, MTMR9, MTSS1, MUC6, MYO15B, MYT1L, NAP1L3, NAP1L5, NBAS, NBEAL2, NECAB2, NEFL, NEGR1, NEK1, NPIPA1, NR4A3, NRBP2, NRXN1, NTRK2, NWD2, NYAP2, OPCML, OR2L13, OSGIN1, OTX1, PCDH10, PCDH15, PCDH17, PCDH7, PCDH9, PCDHA10, PCDHA12, PCDHA6, PCDHB13, PCDHB15, PCDHB16, PCDHB3, PCDHB4, PCDHB5, PCDHB6, PCDHB7, PCDHB8, PCDHB9, PCDHGA10, PCDHGA3, PEG3, PER2, PGCKA1, PHYHIPL, PIGP, PIGZ, PIK3CB, PLPPR4, PNCK, PON1, PPP2R2B, PRMT2, PRODH, PROZ, PRR16, PRR22, PSD2, PSTPIP1, PTCHD4, PTPN5, PTPRE, PTPRZ1, PTRH2, PUS7L, RAB30, RALYL, RASA4, RASGEF1C, RASGRF1, RBFOX1, RCAN1, REEP1, REEP2, RIMS1, RNF180, RPE65, RUNDC3B, SCG5, SCN2A, SEMA4G, SEMA6D, SH3BP5, SH3GL2, SIAE, SKOR1, SLC12A5, SLC16A14, SLC16A7, SLC16A9, SLC1A1, SLC1A4, SLC22A15, SLC25A4, SLC26A1, SLC30A10, SLC41A2, SLC43A2, SLCO1C1, SLIT1, SMIM10L2A, SNAP91, SNCA, SNCB, SORBS1, SPATA31G1, SRPK3, SRSF5, SUSD2, SYBU, SYT12, SYT15, TGFB2, TLN2, TM4SF20, TMEM132E, TMEM191B, TMEM80, TMPRSS11A, TMPRSS11F, TNFRSF11B, TOGARAM1, TOM1L2, TRPC6, TRPM3, TRPV6, TSPAN11, TSPOAP1, TTC29, TTLL11, TUBB1, UNC13C, VN1R1, WNT9A, ZBTB38, ZC3H12C, ZFP28, ZFYVE28, ZHX3, ZNF135, ZNF229, ZNF233, ZNF283, ZNF285, ZNF404, ZNF454, ZNF470, ZNF471, ZNF502, ZNF527, ZNF540, ZNF549, ZNF568, ZNF583, ZNF585B, ZNF594, ZNF596, ZNF667, ZNF717, ZNF736, ZNF772, ZNF782, ZNF829, ZNF835, ZNF836, ZNF883, ZSCAN1
Column: 41467_2025_67725_MOESM8_ESM.xlsx-SMA-CTRL_downregulated-Unnamed_0; 41467_2025_67725_MOESM8_ESM.xlsx-SMA-CTRL_downregulated-Unnamed_6

Genes (142): ANLN, APOBEC3B, ARHGAP11A, ARHGAP11B, ASF1B, ASPM, ATAD2, AURKA, AURKB, BIRC5, BLM, BUB1, BUB1B, C18orf54, CCDC150, CCDC77, CCNA2, CCNB1, CCNB2, CDC20, CDC25C, CDCA2, CDCA3, CDCA5, CDCA7, CDCA8, CDK1, CDK2, CDKN3, CDT1, CENPA, CENPE, CENPF, CENPH, CENPL, CENPM, CENPU, CEP55, CHAF1A, CHEK1, CHEK2, CKAP2, CKAP2L, CKS1B, CKS2, DBF4, DDIAS, DEPDC1, DEPDC1B, DIAPH3, DLGAP5, DTL, E2F2, ECT2, ESPL1, FANCB, FANCD2, FANCI, FOXM1, FOXN4, GINS1, GINS4, GTSE1, H2BC14, H3C4, HJURP, HMGB2, HMMR, INCENP, IQGAP3, KIF11, KIF14, KIF15, KIF18A, KIF18B, KIF20B, KIF22, KIF23, KIF2C, KIF4A, KIFC1, KPNA2, MAD2L1, MASTL, MCM10, MCM2, MELK, MIS18BP1, MKI67, MND1, MYBL2, NCAPD2, NCAPG, NCAPG2, NCAPH, NEIL3, NEK2, NEMP1, NUF2, NUSAP1, ORC1, ORC6, PARPBP, PBK, PIF1, PKN3, PLK1, PLK4, POC1A, POLQ, PRC1, PRR11, PTTG1, RACGAP1, RAD51AP1, RDM1, RMI2, RRM2, RTKN2, RUMY2, RUMY3, RUMY4, SHCBP1, SKA1, SKA3, SPAG5, SPC24, STIL, TACC3, TICRR, TIMELESS, TK1, TOP2A, TPX2, TRIM59, TROAP, TTK, UBE2C, UBE2S, UBE2T, WDR62, ZGRF1
Column: 41467_2025_67725_MOESM8_ESM.xlsx-SMA-CTRL_Modules_scRNAseq-Unnamed_1

Genes (59): ARRDC2, BCAT1, BCL3, BTG1, CAPG, CDC34, CFAP96, CHAC1, CNN1, CTSV, DBP, DDIT4, DNAJB2, EDA2R, EFNA1, EFNB1, EIF4EBP1, ELF4, F2RL1, FSD2, GBP2, GDF3, GPR20, GPRC5A, GPT2, H1-2, H2BC5, HES2, HES4, ING1, INPP5D, LDHD, MYCL, NEK7, NPW, NR1D1, ORAI1, PCK2, PLIN2, PNP, PRP4K, PTRH2, RBM15, SEPSECS, SHMT2, SLC19A2, SLC1A5, SLC7A5, SPSB1, THOC3, TRIP10, TUBA1C, WDFY1, XPOT, YARS1, ZBTB7B, ZFP36L1, ZNF516, ZNF717
Column: 41467_2025_67725_MOESM8_ESM.xlsx-SMA-CTRL_Modules_scRNAseq-Unnamed_2

Genes (162): ABCA5, ADAMTS2, ADAMTS3, ADRB1, AK5, AKNA, ALDH5A1, ANAPC15, AP1M2, APELA, BCO2, BOD1, BTG3, C12orf75, CAPS2, CAPZB, CAV2, CCDC149, CCDC177, CCDC78, CD14, CDH20, CDS1, CDYL, CFTR, CLXN, COA4, COMT, COTL1, CRIM1, DNMBP, DSC2, DSG2, DZIP3, ECHDC3, EDNRB, EFNA4, EPHA6, EVA1A, EXTL2, FAM50B, FAM81B, FBXL17, FGF11, FICD, FLRT3, FZD2, GABBR2, GALNT15, GALNT18, GARIN1A, GFM1, GLIPR1L1, GLIPR1L2, GNG5, GNG7, GPLD1, GRID2, H2AZ1, HDGF, HSPA4L, HSPA8, IL18, ILDR2, IMPA2, ITGAE, JAG1, KDM1B, KIAA0319, KIAA0825, KLHL5, KRT18, LITAF, LRRC23, LRRC41, LRRC42, LXN, LYN, MAMDC4, MAP3K13, MAPKAPK2, MAZ, MBOAT1, MED25, MGME1, MID1IP1, MNS1, MRPL19, MRPL34, MT3, MYH11, MYLK, MYO15B, NAA38, NBAS, NDE1, NPAS1, NR4A3, NRBP2, NTRK2, NUP62CL, OSGIN1, PAK4, PCDH18, PDE1A, PELI2, PER2, PGCKA1, PHF23, PHGDH, PHYHIPL, PIGP, PIK3CB, PMEL, PODXL, POLR2J2, PSTPIP1, PTCHD4, PTPRE, PTPRZ1, RANBP1, RASSF8, REEP3, RNPEP, RWDD2B, SEMA6D, SEPHS1, SH3GL2, SHKBP1, SIAE, SLC16A9, SLC1A4, SLC25A4, SLC26A1, SLC30A10, SLC39A1, SLIT1, SORBS1, SRGAP2B, SSU72, SSX2IP, ST6GALNAC6, SUSD3, SYDE2, TACR1, TBX1, TGIF1, THAP11, TMEM80, TNFRSF11B, TSPAN11, TTC29, TXNRD2, USP39, WEE1, WNT5A, WNT9A, WWC2, ZHX3, ZNF217, ZNF580, ZNF835
Column: 41467_2025_67725_MOESM8_ESM.xlsx-SMA-CTRL_Modules_scRNAseq-Unnamed_3

Genes (168): ACKR3, ADAM23, ADGRB3, AFMID, AGAP9, AGO1, AMH, ANKRD36B, ARB2A, ARHGAP15, ARID3A, ARRDC3, ARTN, BAZ1A, BAZ2A, BBS9, BCOR, BMF, BTF3, C10orf90, C2orf15, CBL, CCNB1IP1, CCNJL, CD46, CDC14A, CDCA7L, CECR2, CENPV, CIZ1, CLIC4, CNKSR3, CRABP2, CRTC2, DAXX, DDI2, DGKH, DLL4, DR1, E2F3, ENO3, ENTREP3, EPHB3, EPN2, F2R, FARP2, FGFR1, FKBP5, FOXP4, GJC1, GRHPR, H1-0, H1-3, H1-4, H2BC18, HDIP1, HMGA1, HMGA2, HOXA10, HOXD9, IGF2BP1, IGF2BP2, IRF2BPL, KCNIP1, KCTD3, KLRD1, LIX1L, LMO4, LTBP4, LZTS2, MAD2L2, MAT2B, MED28, MEGF9, MEIS3, MME, MOB3B, MPST, MYRF, NAPRT, NEK1, NET1, NME4, NR2F6, NUCKS1, NXN, PCDHA10, PCDHA12, PCDHB3, PCDHB4, PCDHB5, PCDHGA10, PCGF2, PCTP, PHC2, PHF13, PHF21B, PIM3, PLAG1, PLCXD1, PLEKHA8, POPDC1, POPDC3, PRMT2, PRTG, RARA, RASA4, RASGEF1C, RBPMS, RGS5, RNF180, RP9, RSRC2, SALL4, SARNP, SEMA4G, SERTAD2, SET, SLC16A5, SLC16A7, SLC18A1, SLC25A24, SLC2A4, SMAD7, SNRPA, SNRPB, SP1, SRRM1, SRSF11, SRSF4, SRSF5, STK26, TCF3, TEAD2, TEAD3, TFAP4, TGFB2, TGIF2, TIFA, TMPO, TOM1L2, TRIM11, TRIM71, TRPC6, TXNIP, UBOX5, USP28, YY1, ZC3H12C, ZFP28, ZNF135, ZNF229, ZNF233, ZNF283, ZNF285, ZNF404, ZNF454, ZNF467, ZNF470, ZNF549, ZNF568, ZNF585B, ZNF594, ZNF667, ZNF782, ZNF829, ZNF836, ZNF90
Column: 41467_2025_67725_MOESM8_ESM.xlsx-SMA-CTRL_Modules_scRNAseq-Unnamed_4

Genes (178): ABCD2, ABLIM3, ACSL6, ADCY1, AHNAK2, AKR1C2, AMHR2, ANKRD24, ANKRD44, APC2, ATP9A, B3GALT2, BEX5, BLCAP, BRINP3, BTNL9, C11orf87, C2orf80, CABYR, CACNA1B, CACNA1D, CADM2, CALB1, CALY, CAMK2B, CCDC7, CCDC85A, CCNE1, CDH18, CDH8, CDH9, CDKL2, CELF4, CEP170B, CGREF1, CNGA3, CNR1, CPNE7, CREG2, CYFIP2, DDX25, DHCR24, DLGAP2, DPP6, DSCAM, EPHA10, EPHA5, FAAH2, FAM13C, FAM161B, FGD5, FSTL5, GABRA3, GABRB1, GATA2, GJD2, GNAL, GPC5, GPR139, GPR63, GPR85, GPRIN3, GRIA1, GRIA2, GRIA4, GRIN1, GRM4, HAS3, HOXB1, HTR5A, HTR7, IL1RAPL1, IQCJ, JAKMIP1, JAKMIP3, KCNK10, KCNK9, KCNS2, KIFAP3, KIFC2, KLHL1, LIN28B, LRFN5, LRP1B, LRRC3B, LRRTM2, LRRTM4, MAGEE1, MAOA, MAPT, MATCAP1, MC4R, MCF2, MECOM, MTMR9, MTSS1, MYT1L, NAP1L3, NAP1L5, NBEAL2, NECAB2, NEFL, NEGR1, NEUROD1, NHLH2, NLRP3, NPNT, NR5A2, NRXN1, NWD2, NYAP2, OPCML, OR2L13, PCDH10, PCDH15, PCDH17, PCDH7, PCDH9, PCDHB13, PCDHB15, PCDHB16, PCDHB7, PCDHB9, PEG3, PNCK, PPP2R2B, PRKCG, PRR16, PSD2, PTPN5, PUS7L, RAB30, RALYL, RASGRF1, RBFOX1, RCAN1, REEP1, RIMS1, RUNDC3B, SCG5, SCN2A, SH3BP5, SHOX2, SKOR1, SLC12A5, SLC16A14, SLC1A1, SLC22A15, SLC41A2, SLC7A3, SMIM10L2A, SNAP91, SNCA, SNCB, SP8, SYBU, SYNPR, SYT12, TLN2, TMEM132E, TMEM191B, TNMD, TPH2, TRPM3, TTLL11, UNC13C, USP44, ZBTB38, ZFYVE28, ZNF471, ZNF502, ZNF540, ZNF583, ZNF596, ZNF736, ZNF772, ZNF883, ZSCAN1
Column: 41467_2025_67725_MOESM8_ESM.xlsx-SMA-CTRL_Modules_scRNAseq-Unnamed_5

Paper: PMC12847787 (part 2 of 5)
